Paper: PMC11301934 (part 1 of 4)
Gene lists read by software from the paper's tables and supplementary files (Rummagene). Names were converted to human gene symbols, whatever the organism studied; row order is not kept.

Column: 12864_2024_Article_10574.nxml-Table_1-Unnamed_1
Genes (32): LAIR1, STON1, A1CF, PGGHG, FAM171A2, H3-5, FAM181A, PALS1, ASPNAT, BCR, TPRG1, ADGRA2, INPP4B, MFAP1, CACNA1S, DNAH3, HEPHL1, KIF24, MOB2, MCM4, GPATCH4, ZNF831, TDRD3, IL1R1, FBH1, ABCD1, FANK1, PNPLA6, OSMR, ETFDH, BCAP31, RMC1

Column: 12864_2024_Article_10574.nxml-Table_3-Unnamed_1
Genes (27): DEPTOR, AHI1, IL1R1, ACTR3B, RNASE1, KIF24, TPRG1, FAM171A2, CACNG1, ADGRA2, HEXB, BLM, IL17F, CKLF, TMX3, PIWIL4, AOX1, SPAG5, ARL6IP1, RRP8, MOB2, WDR72, PGGHG, CHKA, OR2F1, RNASET2, TDRD3

Column: 12864_2024_10574_MOESM5_ESM.xlsx-Exons-Gene_Symbol
Genes (1127): C1GALT1C1, MECP2, RAB11FIP1, RRP8, TTC7B, EDNRA, NKX6-1, MACROH2A1, SLC29A4, SLC11A1, TNNT3, NT5E, RBM3, SH3BP5, APLF, ARSL, RPL39, MLLT6, OIT3, RENBP, AIFM3, SLC45A1, ZNF205, ATP6AP1, MMP14, POU2AF1, FES, CUEDC1, KCNN4, IRX4, LRRC32, TPRN, OSMR, UBAP1L, RASAL2, GRM1, TOM1L2, TRPV4, SPATA16, DTX4, SRGAP2, SLX4, NLRP5, ERAP2, ASB10, JDP2, GPR88, SLC41A3, CAMKK2, GRAMD4, GSTA3, SVEP1, SOX11, KLF15, HOXB7, KBTBD11, SYNDIG1, CRYM, USP36, EPM2AIP1, FBXO9, TSPOAP1, RP1L1, GDF7, RLIM, DDR1, GRHL3, CERS1, EDEM2, BHLHE22, WHRN, GAL3ST2, PCDH17, DNM1, COL11A2, ARHGEF19, ZCCHC2, PEAK1, ACTN1, RCAN3, SON, FABP7, LRRC55, FGGY, PAX3, CACNG4, GPC3, SMPD4, MEF2D, FOXN3, TMEM164, PSD4, RHBDF2, MAP3K4, ADGRA2, KIF14, FGFRL1, EMX1, EPHB2, BCAM, PTPRS, LHX9, SEMA4D, CSRNP3, INSM1, TUBA4A, SNX17, DND1, GPAT2, DNAH3, PTMA, CHRNB2, KIF24, TFE3, TAMALIN, DYNLT3, CACNG1, MAMLD1, MAST2, LRRC36, DLEU7, TTLL8, RHBDD3, TDRD9, MPO, PRKAR1B, ZNF771, ARSH, ALDH3A1, GRM4, KLHL17, SYN1, TRIM26, FJX1, TNK1, MAPK15, SOX3, GLRB, GOLGA7B, ERC2, SRGAP3, PCTP, H2AC21, AKAP13, KCNH6, IGSF6, LRRC8E, RPS9, POMC, SDC2, MAPK8IP1, TAP1, PES1, MAP3K15, COL15A1, UCHL1, TBC1D25, SP8, USP40, WFS1, SEMA6B, EPM2A, MYO1F, FAM149A, HOXA2, GPR37L1, KANK3, PHF8, MYLK2, INTS1, PPP1R12C, LCP2, IRX2, MEGF8, GAA, TCP11, HOXD13, ALDH4A1, RNF224, ASB18, MPPED2, KCNA6, KCNH3, SCX, MID2, GK, EGFL7, MAGED2, MYT1L, ZFP36L1, ERAP1, NGF, KMT2C, ABRAXAS2, VPS26C, HMG20A, TMEM47, NIBAN1, RAB15, DRC11L, SVIL, AKR1E2, BCL11A, PLXNB3, NAPRT, ZNF511, MRPL13, PRSS22, KCNAB2, TMEM63B, ZNF580, HSD11B1L, TSR2, C1QA, SMIM10, CTNND2, NGLY1, MTNR1A, UBE2L3, CDC14A, SERPINB12, MFAP4, SUMF2, MYO19, ADGRG5, MYLK4, CLDN12, SCN5A, SLC29A2, TMEM200C, HMGB3, CCDC177, SPATC1L, IQSEC2, IGF2, SLC6A19, DNAI1, KCNG2, NOC2L, SND1, PPM1K, DUSP21, GPR62, PLA2R1, PSAP, SLC22A31, ST8SIA1, TM4SF1, RNF152, SLC22A23, PTPN5, MFSD6L, LRP8, YBX2, DDX41, SEC16A, JAG2, CORO1B, HTRA4, IL1R1, DGKD, CPSF7, CCDC61, CCDC88C, ITGAD, TASP1, SH3KBP1, FBXO39, BCL11B, MFSD2B, ISM1, RIPK4, JAK3, STAC2, WDR20, SPTBN2, LDB3, KLK1, SPHK2, CRABP1, STK24, PROC, SLC22A8, PCYT1B, LTBP4, FOXO4, EGFR, ADAM8, PXN, ABCD1, GATA2, GBX2, KCNIP3, ZBTB45, PPP1R13B, ANGPT2, NOVA2, PHKA2, ASAP3, MTCH1, S1PR2, ZC3H12C, TRIM71, ENPP3, CFAP57, TSPAN12, LRAT, CYB5R2, ATPAF2, SLCO6A1, CEBPE, PALB2, COX10, RNF114, MATN2, IRS4, B3GNT8, FGR, PDCD11, DEFB4A, CCR9, ZNF692, XPC, CA5B, KLHDC9, GGT1, PQBP1, KIF13A, CTU1, GFOD2, ABCA2, MEIG1, PDZD4, TAGLN2, BRI3, CDH3, IQSEC3, DACT3, PNPLA7, KLF6, ZNF398, CHCHD6, FAM110B, NLGN2, FAM219A, WWC3, SLC25A5, ABCA9, IFT122, FGD1, TRERF1, PIK3C2B, RXFP3, NTRK3, ANKRD53, GLI3, PTPRE, MEF2C, TBC1D20, ARHGAP21, AQP2, ELAVL1, ATN1, TBXT, TSC22D3, VTI1B, RGS14, SHROOM1, RPS6KA2, CACNA2D1, BRICD5, PARP1, PLCB1, CCNQ, TBL3, CDH15, PTK2, PROCR, COPZ2, SURF2, TNFSF13B, FBN3, IL36R, PKP3, AZU1, TNNT2, PIM2, SEL1L, RUNX1, NALF2, CLDN14, CYP21A2, ANGPT4, F2RL2, TMEM179, MN1, STARD8, RAI14, DIPK1C, SH3BP4, SYNGR1, CREB5, MTFP1, ACP2, NUFIP1, ADAMTS14, NDUFB11, ELF4, SLITRK2, GPR107, MAST1, TEAD2, DOCK4, CIB3, OAF, C2CD4D, RADX, KHDRBS2, SLC7A9, RNF170, REPIN1, ZNF404, OSBP2, EVA1B, KCTD7, RELB, NALF1, SHANK1, SLC30A2, PCDH8, COL6A2, RASL11A, THBD, CATSPER2, OTUD5, ABCA13, LONRF3, MYORG, RIPK1, GNA11, HES2, CCER1, ZBED3, BFSP1, USP31, MAN2C1, THOP1, COL1A1, PPP1R16A, TMEM94, SIRT2, ZNF646, RBPMS2, EMC1, MOV10L1, CASTOR2, MAST3, MAPK8IP3, HCK, SMTNL1, ARV1, MYH11, TCEAL1, TH, FMN2, USP49, TMEM161A, SHOX, IGF1R, GPC4, SYNGAP1, SOBP, ESR1, TP73, IRF2BPL, SEMA3B, CDX1, ST8SIA2, MRTFA, SPECC1L, HHIPL1, TRAF7, SHANK2, ARPC1B, STAT5A, DICER1, HDAC10, USP10, FASN, WNK4, PTF1A, MED12, HSPA12A, CYP7B1, NLRP6, SLC12A4, PITPNM1, FADS2, P2RY8, PHLPP1, SLC6A8, CEP170B, ARID5B, CACNA1S, GP9, PLXNA3, CUL9, RAB33A, ACAD8, MICAL3, LTB, HAS1, LRFN1, SOX8, DUSP2, KLK5, EML3, DES, LAMA5, GSPT2, KCNA1, PNCK, DHDH, CIMAP2, OSR1, HOXD11, CCDC88B, MNT, JADE3, KCTD10, KCNJ4, FOXI2, CDH22, ANGPTL2, TMC8, ADCY6, TRIM44, DYNC1H1, TNNI2, TBL1X, PCNX2, BRINP1, NOVA1, RPL10, RAPH1, PHOSPHO1, HOXA4, USP35, TMEM266, ANAPC5, DUS2, FRMD5, PTPRC, SYBU, ATXN2, CBX4, MMEL1, PNPLA6, PAPOLB, GAREM2, CTDSPL, INAVA, MTX1, SLC38A10, BMAL1, FAM181A, TGFB1I1, EP400, NOP14, PALLD, SMAD9, ADIPOR2, CTBP2, ING5, CXCL16, DOP1B, KCNN3, SPRN, CD177, RTN4RL2, ZBTB48, SMARCD3, LTBP3, ATG16L1, CPAMD8, ARMH1, MPP4, DENND1B, POU2AF2, VPS35, CNOT3, DIPK1B, CKLF, GPR143, FOXI1, SCN2B, ARVCF, KLF16, RCC2, XRCC3, LANCL3, DGAT1, MSX2, IGSF9B, SPI1, ARHGEF10, TLE6, UNC5C, KPTN, MYO9B, ZNF503, EPN1, ARHGAP4, FGD5, GFRA3, EAF1, KCNIP2, TMC6, SOD3, GRM5, WAS, FOXF2, NPFFR1, LGALS9, PITPNA, GALNT15, EMILIN1, CHST2, NAP1L5, DCDC2C, NRK, IRF6, GLB1L3, CEP164, HEPHL1, DIP2C, RAP2C, KRT74, GTPBP6, PHYHIPL, ZC3H12D, FBXO46, CHMP4C, ACBD3, LOXL1, CARS1, MAFA, SOX4, SPON2, FAM43A, TMPRSS2, KAT6A, PTDSS2, PPP1R3F, ERFE, TNRC6C, SLC9A7, TULP4, CRYBG1, MAPK12, WRNIP1, SLC9A1, MXRA5, MGARP, EXOC2, NUDT16L1, KCNQ4, TRMT1, BCR, DTNBP1, DLC1, RCCD1, MEAK7, KCNJ14, ASIC2, GAB3, LATS2, TUBA3E, TAGAP, PER2, CCDC110, SRC, ZNF385D, UBE2D2, ARAP1, TLR8, KCNQ5, KLHL13, SPPL2B, GNAL, TRIO, ADAMTS5, XG, LAGE3, USP20, FGF13, PHACTR3, IKZF4, RSPH9, MID1IP1, EXOSC10, ARHGEF7, LRRC74B, FLNA, YDJC, MYH3, COL6A6, TRAPPC12, CMPK2, OR5C1, SLMAP, ACSL4, CLIC3, PIPOX, CCDC40, SH2D3C, SORCS2, SLC2A1, POLR2A, ZNF775, CAPZB, NRXN2, CNBP, FRS3, AK7, CACNA1A, B3GAT1, ZYX, JAM3, CASZ1, PRDM15, DAB2IP, DLST, MCF2L, SULF2, EXOG, BCL9L, FBXO17, ARHGAP42, LRRN4, DOC2B, KIF16B, PTGDR, CALN1, CHD6, B4GALNT4, CCDC22, ZBTB33, DMRTA2, PPEF2, FSCN2, PRAP1, SHROOM2, C2CD2, CORO6, ANKS6, FOXA2, PRR32, CCNJL, GDNF, COPG1, NAT10, TRIM72, XRCC2, TRAPPC2, POR, RAB43, TNFAIP2, NOS3, TRAF4, TRAF1, MYBPC2, INPP4B, SUSD6, DYNC2I1, SH3PXD2A, SGK1, PRICKLE2, AJM1, KCNQ1, TCF15, ASPM, RGMA, LYNX1, C3, AKTIP, NHSL3, EBP, GSN, RASGRF2, ACOT7, CNKSR1, RSPH6A, RSPH10B, H2BC3, AGBL1, FBXL16, SNRPN, NOTCH1, EIF1AX, HTR6, MYO18B, IRF2, SPDEF, PLCD1, MEI4, HECTD1, GPRC5C, BNIP3, COL9A1, KCNJ6, TRPM2, SOX15, AMN, SOX13, C17orf113, ADAMTS2, KLK14, TECR, RPS6KA3, TUSC3, GLIPR1L1, HLX, WDR44, ETFDH, TSPO, LRRC2, KCNH8, TBC1D2B, SLC12A7, RAB9B, BAZ1B, FAT1, FUT4, NXNL1, IQANK1, HPCAL1, NIPAL3, CYP24A1, PROZ, PDE2A, DCHS1, PCM1, UBB, MICALL1, FCRLB, CHRNA2, CSNK2A2, RFC2, SLC20A2, NAGS, SMTN, ATP2B2, SP5, RBPMS, CCDC92, HDAC4, SDK1, NPC1, KCNK3, ACAA1, ITPR1, ZKSCAN2, ESPNL, S1PR4, ZCCHC13, ABHD17A, RNF157, PRR5, CRYGN, NFKB2, SIK3, INSL3, ARHGAP44, FNIP2, ODF2, SKOR2, EGR3, HAL, FOXO6, A1CF, LRBA, DZIP1, DOCK9, STK26, DACT1, SCNN1B, PRKD2, LCN9, LMTK3, SLC9A8, ANKS3, IGSF5, ADRA1D, IL4I1, TSPEAR, ZNF787, MAP3K11, YWHAH, POU3F3, SEMA5B, GTF2H4, MLC1, MAOA, RNPEPL1, PANX2, NETO1, CHPF2, MEGF6, NKX2-4, FBXL2, UPRT, MXRA8, ITGB7, DLGAP4, CLEC18C, KRT28, EFHD2, WNK2, TENM3, HS6ST2, TRABD, SLC39A11, DOCK2, CACNA1B, GNAS, HOXB3, LRRC24, SYT3, ZSWIM9, NOS2, SETBP1, ARX, CFHR5, TCFL5, MATN1, RILPL2, CDK16, CFAP90, BDKRB2, ZMYND8, GADD45G, MARCKS, SLC22A17, THRA, GEMIN8, BCLAF3, PPARGC1B, MATN4, PABIR2, BMP2, TRIM15, NCOR2, RXRA, NMUR1, ADRA2C, SERPINB1, DYRK1B, CTF1, NPAS3, OPLAH, RETN, TNXB, CARD9, DCLK2, ADAMTS13, PIGA, GPR33, MTA1, ANKRD13B, PLK1, PPIP5K1, ADAMTS4, SLC2A4, CHST7, PCDHGA3, FUT7, CCDC85C, OTUD4, TMEM41B, GPC1, ILDR2, CCKAR, ISL1, B3GALT6, MCM4, NAALADL1, GPKOW, EEF1D, PGLYRP1, VASP, MCTP2, CAPG, PTPRM, DUSP22, RNASET2, HGFAC, PLOD1, DNAAF5, FUZ, RANBP1, ABCB9, SCUBE1, SBK2, CREBBP, TARM1, KLHL40, IRGQ, RASEF, ARMCX3, ZNF839, NR1D1, ELN, TMEM106B, CASTOR1, UBXN11, TNFRSF11A, HGSNAT, TIGD5, TPO, SOWAHD, FOSL1, USH1C, CNTN2, CSNK1G2, ZNF414, BMP8A, POLD1, TAF4B, LAIR1, LGR6, PLEKHG3, VSIG10L, CBLN1, ADAMTS17, ITPKB, SCPEP1, TBC1D10C, PSD3, NKRF, TMEM231, NR4A3, PLXNA1, SOCS3, MPP1, SMURF1, JAK1, CLN8, NYX, SCARF2, COL6A1, SLC19A1, PRKCA, EVI5L, GDPD2, CSMD2, EDIL3, CCR6, KL, RBSN, HSPA1A, VPS18, RAB17, ZSWIM3, EMX2, ATAT1, SHANK3, PLEKHA6, SOWAHA, BTBD9, NKPD1, EXOC3, DUSP9, SNX12, GRIP1, IRS2, SPATA18, ADORA2A, DLG3, NPR3, TMEM240, ZBTB47, SLC12A5, SOX9, RIMS1, DNLZ, CNTD1, PITPNM2, PVRIG, GPR31, IDUA, KMT5A, GJD4, CLSTN1, MAB21L1, KCNK10, ZNF516, RAP1GAP2, NSMCE1, OAT, CLEC14A, TEX12, M1AP, PTGDS, DPP6, PTPRN2, PAM, SNED1, ZFHX3, RASGEF1A, RPA2, HOXC6, XKR7, LDHD, CELSR1, RPS6KB2, TM6SF1, JOSD2, CCDC120, NISCH, G6PD, TRPM4, FAM3A, DCUN1D2, FAM171A2, MRC1, MARF1

Column: 12864_2024_10574_MOESM5_ESM.xlsx-Exons_15_Diff_Meth-Gene_Symbol
Genes (160): GNA11, PHLPP1, HPCAL1, SLC11A1, IRS2, SERPINB1, ITGAD, PPP1R12C, ARV1, MCM4, KLK5, LAIR1, PTPRS, CD177, DOCK2, PVRIG, DND1, ETFDH, CFHR5, ADGRA2, HOXA2, MRPL13, RILPL2, VASP, CEP164, TAP1, FAM181A, IRGQ, CTNND2, FASN, GATA2, CLDN12, PSAP, EP400, OSMR, VPS35, A1CF, ABCA9, NISCH, MTX1, HSD11B1L, LCN9, CLIC3, ACTN1, RASEF, EML3, MAB21L1, GLB1L3, C1QA, NPC1, SH2D3C, PIPOX, PES1, MNT, UBB, VSIG10L, BCR, RFC2, OAT, RRP8, SYT3, NOC2L, SLC29A4, ANAPC5, CERS1, IDUA, TMEM179, RNASET2, APLF, USP36, PROCR, FES, GDNF, CRYGN, TRAF1, IL36R, INPP4B, SPI1, EDEM2, DUSP22, S1PR2, RASGRF2, SRGAP3, TM6SF1, RENBP, AK7, FBXO39, ASPNAT, EXOSC10, PRICKLE2, ASAP3, GFOD2, SCPEP1, ATG16L1, SPON2, CNKSR1, FGD1, CKLF, RAB11FIP1, CACNA1S, F2RL2, PNPLA6, ARHGEF7, TBC1D20, CIB3, GSN, FAM171A2, ENPP3, DNAH3, LDB3, JOSD2, DTX4, TMEM106B, ACOT7, PALB2, CCDC110, TSC22D3, PITPNA, BMAL1, KIF24, GPR107, TMC6, PPM1K, PRKCA, ABCD1, RIPK1, SLC22A23, IGSF6, GAA, MMEL1, IL1R1, OTUD4, TMEM164, DYRK1B, MLLT6, PITPNM2, SHANK3, SCARF2, ERAP1, OR5C1, POMC, LRRC74B, CAPG, ARMH1, TMEM161A, AGBL1, CNBP, NAT10, CCDC61, HEPHL1, RANBP1, CATSPER2, TEX12, CLEC18C, ABCA2, DUS2, CACNG1, TNRC6C, PXN, PCTP

Column: 12864_2024_10574_MOESM5_ESM.xlsx-Promoters-Gene_Symbol
Genes (556): THAP7, RPS6KA3, GNAS, LEPROT, ASIC2, PER2, ADA, NHSL3, GFRA3, OTX2, RBPMS, IGFBP3, AFF2, KMT5C, SNED1, MYLK4, ZBTB33, KCNIP2, DAGLA, UBE2S, EMX1, THTPA, SLITRK2, PTCHD1, CHCHD5, GK, ING4, GRAMD4, MOB2, SMARCA1, PNCK, RPH3AL, XRCC2, CACNG4, SPSB1, TMEM216, SLC9A8, STON1, ZSWIM1, NOXA1, ADAMTS12, GLIPR1L1, RSPH9, LRRC36, AGO2, ADGRL2, CTSZ, DPP6, COL15A1, KCNJ6, HSPA1L, SOAT1, KCNN4, MSL3, UBXN2B, RIBC1, LYNX1, PRKD1, MFAP4, UCHL1, NKX3-2, SMPD4, ETS2, BCORL1, MZT2B, KLF15, SLC29A4, FAT1, RAP2C, PSD3, TRIM36, ATXN2, ACOT7, PABIR2, ERC2, POLR1H, NAP1L5, MAGED2, MAZ, BEX2, FBRSL1, SOWAHD, PAX3, SERINC2, ELP3, LRRC2, ZDHHC18, PTPRM, FABP7, XYLT1, EIF4G1, SLC7A1, DLEU7, C1QA, EIF2B2, MS4A8, NWD2, TRRAP, AKT1, TDRD3, FHL1, CDYL, RPGRIP1L, BRINP1, H2BC21, ISL1, TSC22D3, WFS1, FGD1, DGKK, RTL5, OR4D9, IKZF4, EBP, PIM1, RYR1, YWHAH, MAMLD1, SLC22A1, FANK1, OFD1, OLIG2, MGAT4D, CLN8, ZNF613, GABRB3, KIF16B, WIF1, EEF1D, SUMF2, NNAT, TMEM187, CAMK2N2, TSPAN9, MAP3K15, TMEM86B, CHD6, CDK16, SLC41A3, LPIN2, CBLN4, KCNJ12, CREB5, ZMYND15, GAB3, ASTE1, AJAP1, NT5E, ADAMTS10, LRAT, ARHGAP26, NEGR1, CRX, NRK, CLDN5, ARHGAP21, EXOG, MLH1, SLC18A3, GIPC3, KCNA6, SLC30A10, PPAN, LRRFIP1, ENOX2, CDC42BPB, COMT, RPS6KA2, ZNF581, FBXO39, SDF4, EIF1AX, SCARF2, IFITM10, ETV6, CTNND1, SHANK3, CACNA2D1, TMLHE, CSNK2A2, GPLD1, DSG2, RIPK4, LRATD1, SHISA2, RAB9B, CDH3, JAM3, GID4, E2F8, MKRN3, GRID1, UBE2L3, ATP13A3, SDC2, NUPR2, NGF, GALNT17, BCAT1, PROCR, SEC61A2, SENP6, AJM1, KLHL17, KCTD19, IFT43, NOVA1, KIF12, PGGHG, ANKS1B, CREBBP, STK24, TMEM164, NEDD4L, INCENP, GPATCH4, DOCK11, OS9, STAG2, SH3RF1, DIPK1C, SEZ6L2, WDR44, ALKAL2, ACTN4, C2CD4D, DUSP9, CLASRP, SLC25A5, DRAXIN, PLXNA3, LONRF3, INPP5B, SLC34A3, GABRQ, MAPK15, DKKL1, CRTAC1, PAK4, RGS9, DNASE1L1, PROX1, ITPR3, RALGDS, SLC35A2, IQANK1, MID1IP1, DYNLT3, SH3PXD2B, H3-5, EXOC3, TECR, RSPH10B, PCBP2, COBL, TWIST1, NTM, SHROOM2, CBLN2, TPRG1, ENPP2, KCNB1, INSYN2A, VMA21, MMP25, CACNA1C, NKPD1, COL16A1, BRICD5, NUDT14, HDAC6, PON3, BACH2, CKB, FGF13, FAM78B, ABCD1, MCM4, CD177, MB21D2, NOX5, TFAP2A, GIMAP8, DIO3, RPL39, FAM3A, UBQLN2, RXRA, FBLN5, UPK3A, LMX1B, PTPRCAP, EMX2, LIG1, NPY2R, ESPNL, MOCOS, RBM10, HNRNPLL, MAB21L4, SERPINB6, ADAMTSL3, FBH1, AFDN, PTF1A, TACC1, NALF1, ATP6V1E2, PPP2R2A, PDIA3, GLB1L3, PIANP, HOXA2, GRB10, PPP1R12B, CIC, HSPA4L, IKZF1, FAM135B, LCN2, ZNF831, ICA1, ADAMTS18, SEMA4D, DOLK, TAF4, RMC1, PDGFC, LOXL1, SHANK2, CNKSR2, KLHL14, BEGAIN, TSR2, LRRC3C, ARHGAP35, SNRPN, NETO1, MAD2L1, ZNF516, DLG3, CHRNA7, PCDH17, TAFA5, ATP2B3, RNF217, M1AP, MAD2L2, COA3, PAX6, FGD5, PODNL1, TH, AUTS2, TEAD2, KHK, CASK, APOBEC2, JPH3, F2RL2, MAPK8IP2, SLC6A8, DNAJC6, NKX6-1, CLIC3, PCDH19, MATN4, DNAJA2, DZIP1, PLCXD2, MFSD2B, MS4A1, FAM217A, SGCE, ZNF75D, DNMT3B, SACK1H, PTMA, TET3, FGFRL1, RPL10, AGAP1, PFKFB4, LRRC7, EVL, PTRHD1, EMD, TMEM114, ARX, INPP5D, PIM2, TRHDE, MAOA, PTPN5, PAXX, OPRL1, CBX8, PC, BCLAF3, ILK, ASTN1, TCFL5, TBL1X, NDST3, P2RX1, FAM193A, KHDRBS2, SNRPD3, SLC75A1, MAPK12, ASPHD1, IRS4, SPATA16, POU2AF1, OTUD5, FMN2, FTSJ1, DPEP1, KCNH8, FBXO36, ELF4, NALF2, WWC3, SLC12A4, TRPC5, HMCES, LIPE, CTDSPL2, MEI4, VAX1, IRF6, RARB, SGPP1, CITED1, ZIC3, KCNH1, GPC1, SLC6A6, KYAT3, ASAP2, MEOX2, ECE1, ZDHHC3, SYNE3, PLCB1, LYPD3, MSN, KLHL15, TFE3, SPON2, FAM89A, BCR, TECPR2, MPPED2, MFAP1, NAPB, IRX2, RAMP1, NFIA, GPC4, RGN, SLC22A31, TXNRD2, HCFC1, PPP3CC, SLC37A2, SOCS3, HOXD13, BCAT2, MRC1, TSEN2, JDP2, IRX4, HIPK2, ACSL4, FTO, HOXD10, DCLK2, ELN, GPR26, MGLL, ANGPTL6, CD46, ABCB9, OPCML, PKP3, GMDS, IL4I1, HOXB6, SEMA6D, MCM3, VARS2, MATN2, CHMP4C, IKBKG, LCN10, SMARCA2, SLC12A5, ZNF592, MAB21L1, ZNF580, COX6A1, PAX9, RSPO4, MEX3D, ARHGEF3, FZD8, LKAAEAR1, CBFA2T3, INS, ST8SIA2, UBA3, SGTA, NHS, BDKRB2, FAM170B, MTA1, NUDT11, ZNF839, PALS1, EDIL3, TMEM150B, OGT, HOXD8, DCDC2C, ACTB, IFNGR2, TUSC3, CACNA1F, MSLN, PHKA2, ARHGDIA, SLMAP, NPAS1, KCNE5, GLRB, PANX2, TRAF1, PIGA, PRR5, IL17REL, MTA2, CKLF, NDRG1, VPREB1, SCUBE1, DOCK9, MLLT1, IGSF5, TOX3, CYB5R2, RSPO2, BCAP31, UXT, PPARG, GRHL3

Column: 12864_2024_10574_MOESM5_ESM.xlsx-Promoters_15_Diff_Meth-Gene_Symbol
Genes (96): BCAP31, PPP3CC, PALS1, LCN2, GIPC3, ILK, C1QA, SCARF2, IFITM10, FTO, CTSZ, ECE1, EVL, PGGHG, TMEM164, IKZF1, COX6A1, HNRNPLL, TMEM150B, POLR1H, PDIA3, H3-5, ADAMTS10, KMT5C, PROCR, RPGRIP1L, ING4, SLC22A1, ATP6V1E2, TSC22D3, MCM4, AGAP1, FBXO39, MTA2, PPP1R12B, ZNF831, LIPE, NOXA1, PAXX, ANGPTL6, SERPINB6, MZT2B, BACH2, EIF2B2, FAM217A, F2RL2, SMPD4, ACOT7, ABCD1, ZDHHC3, ZNF592, FBH1, TPRG1, UBE2S, PIM1, HOXA2, GPATCH4, SGPP1, STON1, CD177, LCN10, ACTB, MSLN, TRIM36, TECPR2, HOXB6, FANK1, ARHGAP26, MAZ, CKLF, PPAN, ETS2, P2RX1, MOB2, RMC1, PON3, NHS, TMEM86B, ACTN4, ASTE1, TDRD3, INPP5D, PAK4, TACC1, NOX5, MFAP1, IRS4, CHCHD5, BCORL1, CACNA1C, XYLT1, IKZF4, MEX3D, FGD1, MOCOS, NEDD4L

Column: 12864_2024_10574_MOESM6_ESM.xlsx-CHH_Genes-Gene_Symbol
Genes (43): FIP1L1, COA5, TAS1R2, TBC1D32, EYA3, DRC11, TTLL7, SLC2A11, CEP170B, RP1L1, CD244, CWC27, CFAP65, SAMD8, TANGO2, SYNGAP1, LIMCH1, CHCHD3, ERAP2, SNX7, ADGRL1, RIN2, CPSF7, CHST8, SLCO1A2, DDR2, TMEM41A, CENPU, COPG2, FBLL1, TGFB3, HAPLN4, CUL9, RNGTT, CHSY1, CLCN7, DPP10, TMEM117, ACSL1, SMARCA2, BCL11A, GRAMD1B, PPFIA2

Column: 12864_2024_10574_MOESM6_ESM.xlsx-CHG_Genes-Gene_Symbol
Genes (19): DOCK5, UFC1, RALGPS1, STON2, RUFY4, CPM, ANGPTL2, POLR2A, CFAP54, COX4I1, HDAC10, ALDH1L1, ATE1, THRA, NR1D1, GRIK1, SLC25A45, GBGT1, LUZP2

Column: 12864_2024_10574_MOESM6_ESM.xlsx-Overlap_genes-Unnamed_1
Genes (29): MEI4, TBL1X, ASAP2, SLC2A13, PLPPR5, EIPR1, COLEC11, PCDH15, BNIP3, AGBL1, PTPRN2, ARHGAP44, PAX3, KATNIP, SMOC1, GABRB3, KLHL1, ROR2, PRR5, SIMC1, LRP5, MEF2C, ZDHHC14, SORCS2, CSMD1, ACOXL, MSRA, THSD7B, GRID2

Column: 12864_2024_10574_MOESM6_ESM.xlsx-Overlap_genes-Unnamed_3
Genes (15): PODXL, REEP1, RALGDS, DNAH5, SGO2, VIT, INPP4B, OSBP2, ADD2, NAALADL2, LTBP1, TMEM182, MYO18B, PPFIBP1, CAPN7

Column: 12864_2024_10574_MOESM6_ESM.xlsx-CG_P_Genes-Gene_Symbol
Genes (560): KCNJ6, MAPK15, NOXA1, ETS2, C2CD4D, MFSD2B, NAPB, LYPD3, SCARF2, BCLAF3, ALKAL2, ACTB, TAFA5, PIM2, TH, INS, SGPP1, PON3, EVL, SLC6A6, LRAT, HOXB6, MOB2, DPP6, WDR44, HOXA2, MOCOS, PRR5, IKBKG, TDRD3, YWHAH, PTPRCAP, POU2AF1, FAM217A, DLG3, CRTAC1, MMP25, DZIP1, BEGAIN, ACKR1, POLR1H, MPC1L, MTARC1, BCAP31, STON1, CHRNA7, ESPNL, LRRFIP1, HMCES, RTL5, TMEM216, SPON2, SLC75A1, IRX2, CBX8, IFNGR2, RGN, FHL1, MSL3, DAGLA, CACNG4, DKKL1, TMLHE, RPH3AL, ING4, IL17REL, CREB5, MAGED2, ENOX2, OTUD5, SACK1H, SLC12A5, GRB10, GIPC3, IFITM10, MS4A8, COMT, SLC25A5, ADA, ARHGAP21, ZNF613, DGKK, CACNA2D1, TET3, PROX1, DUSP9, ADAMTSL3, SPSB1, SOCS3, LRRC3C, PKP3, KCNH1, LKAAEAR1, ZIC3, ICA1, P2RX1, EBP, LIG1, FTSJ1, GRHL3, STK24, PPP3CC, IRS4, UBXN2B, SLC35A2, SNRPN, IKZF4, BDKRB2, TSR2, MCM3, PTF1A, ARX, GPLD1, DOLK, PPP2R2A, TRPC5, FAM3A, DNAJA2, EIF1AX, SHROOM2, HDAC6, CNKSR2, SGTA, RSPO4, CLDN5, ADGRL2, MATN4, GLRB, ADAMTS12, OR4D9, EMX2, SEMA4D, SLC6A8, ATP6V1E2, NPY2R, FGFRL1, MATN2, SEMA6D, BCAT2, KCNN4, SLC22A31, LPIN2, PTPN5, RSPH9, GPC4, NRG1, SMPD4, SLC41A3, ASPHD1, ETV6, PTRHD1, INCENP, SNRPD3, LMX1B, MAB21L4, OPCML, DNAJC6, RPGRIP1L, DPEP1, GFRA3, ILK, UPK3A, AFF2, CD46, EMX1, MZT2B, AJAP1, RAB9B, CIC, CHCHD5, PAX3, PPARG, CDK16, GABRB3, LEPROT, PHKA2, MFAP4, NUDT11, MEX3D, PLCXD2, SEZ6L2, ZNF516, DIPK1C, NWD2, ZNF75D, CLIC3, IQANK1, GK, CTSZ, IGLL1, ABCD1, EIF2B2, VARS2, JDP2, ACTN4, MRC1, MKRN3, HOXD13, C1QA, FAM135B, SLC30A10, MEOX2, TMEM150B, HOXD8, SLC9A8, RBM10, MTA1, LOXL1, NALF2, CLN8, IGSF5, NGF, NEDD4L, PCDH17, SERINC2, NTM, SLC37A2, DRAXIN, PDGFC, DCDC2C, DNASE1L1, TMEM86B, EIF4G1, PAX6, CHD6, MAZ, TECPR2, OTX2, AGO2, NDST3, AIF1L, JAM3, LRRC36, SCUBE1, XYLT1, COX6A1, TSC22D3, PAXX, H3-5, HSPA4L, GPATCH4, ASIC2, MS4A1, RSPO2, WIF1, SEPTIN6, SDC2, UXT, MPPED2, HIPK2, PODNL1, LIPE, FBLN5, UBA3, PCDH19, TMEM164, AJM1, ZDHHC18, GPC1, SEC61A2, XRCC2, AKT1, TK2, IRX4, MFAP1, HCFC1, ELN, F2RL2, MT1E, RARB, DSG2, ZFP91, SH3RF1, TMEM187, DOCK9, PABIR2, WWC3, PDIA3, RIPK4, INPP5B, LCN10, SLC12A4, NOVA1, FZD8, ZDHHC3, INSYN2A, PTCHD1, MAOA, ARHGEF3, CBLN2, MSLN, CBFA2T3, SLITRK2, PAX9, RNF217, OGT, CREBBP, NETO1, ELF4, CACNA1C, EEF1D, EMD, BEX2, SYNE3, ZMYND15, CLASRP, SHANK3, PDE8B, NRK, CITED1, SPATA16, EXOG, PTMA, KCTD19, STAG2, KCNB1, DOCK11, MSN, NDRG1, SHISA2, FANK1, PANX2, HNRNPLL, GIMAP8, CTDSPL2, SULT1C4, ASAP2, TRRAP, GID4, PPAN, RMC1, NHSL3, ATXN2, PIM1, RPS6KA2, PIGA, FAM78B, CACNA1F, PCBP2, TRHDE, GLB1L3, SMARCA1, TPRG1, RIBC1, TUSC3, ZBTB33, KIF16B, JPH3, ARHGAP26, CASK, RYR1, ITPR3, MARCHF11, NUPR2, SLC18A3, AFDN, KCNIP2, TMSB4X, CKLF, OFD1, KLHL15, RSPH10B, PROCR, RGS9, H2AC15, FABP7, FAM89A, RAP2C, APOBEC2, TMEM114, PPP1R12B, SUMF2, OPRL1, KHDRBS2, ST8SIA2, CYB5R2, ZNF831, LRATD1, RXRA, RPL39, THAP7, SGCE, NNAT, TCFL5, OLIG2, PTPRM, ISL1, PC, LRRC2, RBPMS, LRRC7, DLEU7, MID1IP1, CDC42BPB, THTPA, TXNRD2, AGAP1, IKZF1, SH3PXD2B, TWIST1, CAMK2N2, SLC34A3, ACOT7, TFAP2A, FMN2, NAP1L5, MEI4, HSPA1L, RPS6KA3, PAK4, TRAF1, CSNK2A2, KYAT3, KHK, KLHL17, MLH1, SERPINB6, ADAMTS18, PIANP, NT5E, MAB21L1, ZNF839, FGD1, MGAT4D, PRKD1, AUTS2, PLCB1, TEAD2, ELP3, PER2, ADAMTS10, SOAT1, ZNF580, COA3, MYLK4, NKX3-2, MB21D2, RALGDS, ATP13A3, DNMT3B, TSEN2, MGLL, WFS1, KMT5C, ABCB9, UCHL1, ACSL4, SLC22A1, TOX3, ZSWIM1, BRICD5, GAB3, NKX6-1, KCNJ12, TFE3, UBE2L3, ARHGDIA, TRIM36, FAM193A, FGD5, MAMLD1, DCLK2, MCM4, ZNF581, PNCK, TAF4, GRAMD4, IRF6, ANGPTL6, LYNX1, RPL10, TECR, MAPK12, CD177, NOX5, PGGHG, SDF4, ERC2, SNED1, COBL, SLC7A1, GALNT17, CDH3, OS9, SLC29A4, EDIL3, MAD2L2, GRID1, ASTE1, DYNLT3, NEGR1, CHMP4C, FAT1, CTNND1, TBL1X, E2F8, COL15A1, INPP5D, BCAT1, COL16A1, SHANK2, KLHL14, ECE1, BCR, CDYL, ZNF592, UBQLN2, LCN2, GABRQ, PLXNA3, ARHGAP35, TSPAN9, HP, ASTN1, FAM170B, PALS1, PFKFB4, M1AP, MAP3K15, BCORL1, SLMAP, GNAS, ENPP2, NHS, IL4I1, PSD3, NKPD1, VMA21, MTA2, FTO, HOXD10, IGFBP3, CKB, BRINP1, NPAS1, MAD2L1, CBLN4, ATP2B3, FBXO39, GLIPR1L1, NALF1, FGF13, TACC1, LONRF3, DIO3, RAMP1, SENP6, MAPK8IP2, MLLT1, GMDS, KLF15, BACH2, FBXO36, FBH1, UBE2S, SOWAHD, NFIA, KCNA6, KCNH8, GPR26
